Paper: PMC12276197 (part 2 of 2)
Gene lists read by software from the paper's tables and supplementary files (Rummagene). Names were converted to human gene symbols, whatever the organism studied; row order is not kept.

Column: 18_2025_5784_MOESM1_ESM.xlsx-Sup_Table_7-Unnamed_2; 18_2025_5784_MOESM1_ESM.xlsx-Sup_Table_7-Unnamed_11
Genes (6): APOA1, APOB, BLK, MMP12, MMP3, SERPINH1

Column: 18_2025_5784_MOESM1_ESM.xlsx-Sup_Table_7-Unnamed_53
Genes (123): A2ML1, ACE2, ACSL5, AGT, AGXT, ALAS2, APOA1, APOB, APOC2, AQP10, AQP5, AQP6, AZGP1, BGLAP, BLK, BPIFC, C3, C9, CD74, CEL, CELA1, CELA2A, CELA2B, CES1, CES2, CES4A, CES5A, CETP, CFB, CHIT1, COL10A1, CPA1, CPA2, CPB1, CRYBB2, CTRL, CTSL, CTSV, CYP3A4, CYP3A43, CYP3A5, CYP3A7, DGAT2, DIABLO, ENTPD5, F13B, FABP1, FABP2, FETUB, FGB, FGG, FOS, G6PC1, GAMT, GC, GRAP2, GSTA1, GSTA2, GSTA3, GSTA4, GSTA5, GSTM1, GSTM2, GSTM5, HBB, HBD, HBE1, HBG1, HBG2, HLA-DQA1, HLA-DQA2, HP1BP3, HRG, ITIH2, KRT19, LGALS2, LGALS4, LTF, MFAP4, MIOX, MMP10, MMP12, MMP26, MMP27, MMP3, MR1, MUC5B, NCR3, OPN1LW, OPN1MW, OPN1MW2, OPN1MW3, ORM1, ORM2, PDIA2, PLA2G12B, PLAC8, PLG, PRSS1, PRSS2, PRSS3, PVR, PZP, RBP1, SERPINA4, SERPINC1, SERPINH1, SLC15A1, SMAGP, SYCN, TFRC, TGM1, THAP6, TIGIT, TM4SF4, TNNI2, TPSAB1, TPSB2, TPSD1, TPSG1, TTR, UCP1, ZAN

Column: 18_2025_5784_MOESM1_ESM.xlsx-Sup_Table_8-Unnamed_7; 18_2025_5784_MOESM1_ESM.xlsx-Sup_Table_8-Unnamed_10
Genes (14): APOB, BLK, CETP, FGB, GC, HLA-DQA2, HRG, MMP3, NCR3, PLG, PVR, PZP, SERPINH1, TTR

Column: 18_2025_5784_MOESM1_ESM.xlsx-Sup_Table_10-Supplementary_Table_10_ERK_targets_from_Unal_et_al_2017_mapped_to_human_orthologous_genes_from_KD_and_SC_hypernetworks
Genes (117): A2ML1, ACE2, ACSL5, AGT, AGXT, ALAS2, APOA1, APOB, APOC2, AQP10, AQP5, AQP6, AZGP1, BGLAP, BLK, BPIFC, C3, C9, CD74, CEL, CELA1, CELA2A, CELA2B, CES1, CES2, CES4A, CES5A, CETP, CFB, CHIT1, COL10A1, CPA1, CPA2, CPB1, CRYBB2, CTRL, CTSL, CTSV, CYP3A4, CYP3A43, CYP3A5, CYP3A7, DGAT2, DIABLO, F13B, FABP1, FABP2, FETUB, FGB, FGG, FOS, G6PC1, GAMT, GC, GSTA1, GSTA2, GSTA3, GSTA4, GSTA5, GSTM1, GSTM2, GSTM5, HBB, HBD, HBE1, HBG1, HBG2, HLA-DQA1, HLA-DQA2, HP1BP3, HRG, ITIH2, KRT19, LGALS2, LGALS4, LTF, MFAP4, MIOX, MMP10, MMP12, MMP26, MMP27, MMP3, MR1, MUC5B, OPN1LW, OPN1MW, OPN1MW2, OPN1MW3, ORM1, ORM2, PDIA2, PLA2G12B, PLAC8, PLG, PRSS1, PRSS2, PRSS3, PZP, RBP1, SERPINA4, SERPINC1, SERPINH1, SLC15A1, SYCN, TFRC, TGM1, THAP6, TM4SF4, TNNI2, TPSAB1, TPSB2, TPSD1, TPSG1, TTR, UCP1, ZAN

Column: 18_2025_5784_MOESM1_ESM.xlsx-Sup_Table_10-Unnamed_1
Genes (35): APOA1, APOB, BGLAP, BLK, CD74, COL10A1, CRYBB2, ENTPD5, FABP1, FETUB, GRAP2, HBB, HBD, HBE1, HBG1, HBG2, HRG, KRT19, MMP10, MMP12, MMP26, MMP27, MMP3, NCR3, PVR, SERPINA4, SERPINH1, SMAGP, TGM1, TIGIT, TNNI2, TPSAB1, TPSB2, TPSD1, TPSG1

Column: 18_2025_5784_MOESM1_ESM.xlsx-Sup_Table_10-Unnamed_2
Genes (29): APOA1, APOB, BGLAP, BLK, CD74, COL10A1, CRYBB2, FABP1, FETUB, HBB, HBD, HBE1, HBG1, HBG2, HRG, KRT19, MMP10, MMP12, MMP26, MMP27, MMP3, SERPINA4, SERPINH1, TGM1, TNNI2, TPSAB1, TPSB2, TPSD1, TPSG1

Column: 18_2025_5784_MOESM1_ESM.xlsx-Sup_Table_10-Unnamed_4
Genes (1270): AAK1, ABCC1, ABI1, ABI2, ABL1, ABL2, ABLIM3, ACACA, ACD, ACIN1, ADAM17, ADAM22, ADAR, ADCY6, ADD1, ADD3, ADRM1, AEBP1, AFAP1, AFDN, AFF4, AGAP1, AGFG1, AHCTF1, AHDC1, AHNAK, AHNAK2, AKAP1, AKAP10, AKAP11, AKAP12, AKAP13, AKT1, AKT1S1, ALDOA, ALOX5, ALPK1, AMFR, AMOTL1, AMPH, ANAPC1, ANK2, ANKRD27, ANKS1A, ANKZF1, ANP32A, AP1AR, AP3D1, APBB1, API5, APPL1, AR, AREL1, ARFGAP1, ARFGAP2, ARFGAP3, ARFGEF1, ARFGEF2, ARHGAP12, ARHGAP17, ARHGAP21, ARHGAP26, ARHGAP29, ARHGAP31, ARHGAP32, ARHGAP35, ARHGAP5, ARHGEF1, ARHGEF11, ARHGEF12, ARHGEF17, ARHGEF18, ARHGEF2, ARHGEF26, ARHGEF40, ARHGEF7, ARID1A, ARID5B, ARL6IP6, ARRB1, ARRB2, ASB2, ASPSCR1, ATAD2, ATF2, ATG16L1, ATG2B, ATG9A, ATL1, ATP1A1, ATR, ATRX, ATXN2, ATXN2L, AUP1, BACC1, BAD, BAG3, BAG6, BANP, BAZ1A, BAZ1B, BAZ2A, BBX, BCAS3, BCL2, BCL2L11, BCL2L13, BCL6, BCL7C, BCL9L, BCLAF1, BCOR, BEGAIN, BIN1, BLTP1, BLVRA, BMF, BNC1, BOD1L1, BPTF, BRAF, BRD1, BRD2, BRD4, BRD7, BRD8, BRD9, BSDC1, BTG2, BUB1, BUB1B, BUD13, CACNA1B, CACNB1, CACNG2, CAD, CALD1, CAMK2D, CAMSAP1, CANX, CAPN2, CARHSP1, CARMIL1, CASP2, CASP8, CASP9, CAST, CAVIN1, CBL, CBX7, CC2D1A, CCAR2, CCDC6, CCDC61, CCDC86, CCDC91, CCDC97, CCNB1, CCNL1, CCNL2, CCNY, CCT2, CCZ1B, CD2AP, CDC16, CDC27, CDC42BPB, CDC42EP1, CDC42EP2, CDC42EP3, CDC42EP4, CDCA5, CDCP1, CDK1, CDK12, CDK16, CDK17, CDK2, CDK9, CDKN1A, CDKN1B, CDR2L, CDYL, CEBPA, CEBPB, CENPE, CENPF, CENPO, CEP128, CEP170, CEP170B, CEP43, CEP55, CGNL1, CHAF1A, CHAF1B, CHAMP1, CHD1, CHD7, CHEK1, CHMP4C, CIC, CIITA, CITED2, CLASP1, CLASP2, CLCC1, CLINT1, CLN3, CLN6, CLNS1A, CNOT12, CNOT2, CNOT4, COBL, COPA, COPS6, CPEB4, CPSF6, CRACD, CREBBP, CREM, CRTC2, CRY1, CRY2, CRYAA, CRYAB, CSNK1A1, CSNK2A1, CSPG4, CTDSPL2, CTNNB1, CTNND1, CTTN, CTTNBP2NL, CUL4A, CUX1, DAB2IP, DAPK1, DAZAP1, DBNL, DCAF1, DCAF10, DCAF6, DCBLD2, DCC, DCP1A, DDHD1, DDI2, DDX10, DDX17, DDX20, DDX23, DDX24, DDX42, DDX47, DDX51, DEAF1, DENND1A, DENND4A, DENND4C, DHX16, DHX36, DHX8, DIAPH1, DIDO1, DISP2, DLG2, DLG4, DLG5, DLGAP4, DLGAP5, DNAJC30, DNAJC5, DNM1L, DNMT1, DOCK1, DOCK5, DPYSL3, DSP, DST, DSTN, DTL, DUS3L, DUSP1, DUSP16, DUSP5, DUSP6, DYNC1H1, DYNC1I2, DYNC1LI1, DYRK1B, E2F4, ECPAS, EDC3, EDC4, EEF1A1, EEF2K, EFHD2, EFNB3, EGFR, EHBP1, EHBP1L1, EIF2AK2, EIF2AK4, EIF2B4, EIF2B5, EIF2S1, EIF3A, EIF3G, EIF4B, EIF4E, EIF4EBP1, EIF4ENIF1, EIF4G1, EIF4G2, EIF4G3, EIF5B, ELK1, ELK4, EMD, EML3, EMSY, ENO1, EP300, EPB41L1, EPB41L2, EPHA2, EPN1, EPS15, EPS15L1, EPS8, ERBB2, ERBIN, ERC1, ERF, ERG, ESF1, ESPL1, ESR1, ESR2, ESS2, ETS1, ETS2, ETV1, ETV3, ETV6, EWSR1, EXOC4, EXOC7, EXOSC5, EXPH5, FAF1, FAM117A, FASN, FBL, FBXW7, FGFR1, FHOD1, FIP1L1, FKBP15, FLII, FLNA, FLNB, FMNL2, FNBP1L, FOS, FOSL2, FOXK1, FOXK2, FOXO1, FOXO3, FRYL, FSAF1, FSTL1, FTSJ3, FUNDC2, GAB1, GAB2, GABRA1, GAPVD1, GARRE1, GAS2L1, GATA1, GATA4, GATA6, GATAD2A, GATAD2B, GBF1, GCLC, GFPT1, GGT7, GIGYF1, GIGYF2, GIT1, GJA1, GLCCI1, GLI2, GMIP, GOLGA4, GOLGA5, GORASP1, GORASP2, GPATCH8, GPBP1, GPBP1L1, GPHN, GPN1, GPR143, GPRIN1, GPSM1, GRB10, GRK2, GRWD1, GSK3B, GTF2F1, GTF2I, GTPBP1, GTPBP4, GTSE1, H3-3B, H3C1, HAUS6, HCFC1, HDAC6, HDAC7, HDGF, HDGFL2, HECTD1, HERC1, HERC2, HID1, HIF1A, HIRA, HMG20A, HMGA1, HMGN5, HNF4A, HNRNPC, HNRNPD, HNRNPH1, HNRNPH2, HNRNPK, HSF1, HSPA4, HSPB1, HSPB8, HSPH1, HTT, HUWE1, IARS1, IER3, IFT43, IFT88, IGF2BP3, IGF2R, IL2RB, ILKAP, INCENP, ING5, INTS1, INTS10, INTS3, IRAK1, IRF2BP1, IRF2BP2, IRF2BPL, IRF3, IRS1, IRS2, IRX2, ISCU, ITGB4, ITPKB, ITPR1, ITPRID2, IWS1, JAK2, JPT1, JUN, JUNB, JUND, JUP, KANK1, KANK2, KANSL1, KARS1, KAT6A, KAT7, KCND2, KCNJ11, KDM2A, KDM2B, KDM3B, KHDRBS1, KIAA0753, KIAA0930, KIAA1671, KIF18B, KIF20A, KIF4A, KIF5B, KIFC1, KLC1, KLC4, KLF4, KLF8, KMT2A, KMT2B, KPNA2, KRT18, KRT19, KRT8, KSR1, L1CAM, LAD1, LARP1, LARP4B, LARP7, LASP1, LAT, LBH, LCK, LCP1, LENG1, LIFR, LIMA1, LIMCH1, LIN54, LIPE, LMNA, LMNB1, LMNB2, LMO7, LRCH3, LRP6, LRRC41, LRRFIP1, LSM14A, LSR, LUC7L2, LUC7L3, LYL1, MACF1, MAFA, MAGEA11, MAGED2, MAP1A, MAP1B, MAP2, MAP2K1, MAP2K2, MAP2K4, MAP3K20, MAP3K3, MAP4, MAP4K4, MAP7, MAP7D1, MAPK1, MAPK14, MAPK1IP1L, MAPK3, MAPK7, MAPKAPK2, MAPKAPK5, MAPT, MARCKS, MARK2, MARK3, MAST1, MAST2, MAST3, MAST4, MAT2B, MATR3, MAVS, MAX, MAZ, MBD3, MBD4, MBP, MCL1, MCM2, MCM3, MCRIP1, MCRS1, MCTS1, MED1, MED14, MEF2D, MEPCE, METTL3, MFN1, MGA, MICAL3, MICALL1, MIEF1, MIER1, MINDY1, MITF, MKI67, MKNK1, MORC2, MPRIP, MPZL1, MRGBP, MRTFA, MRTFB, MSH6, MTA1, MTDH, MTMR2, MTMR6, MTUS1, MYB, MYBBP1A, MYC, MYCBP2, MYL12B, MYLK, MYO18A, MYO1C, MYO1E, MYO9B, MYOCD, MZF1, NAA30, NAB1, NAB2, NAP1L1, NAP1L4, NAV1, NCAPD2, NCBP1, NCF1, NCF2, NCK1, NCOA1, NCOA2, NCOA6, NCOA7, NCOR2, NDE1, NDEL1, NDRG1, NDRG2, NDRG3, NEBL, NEDD4, NEDD4L, NEFL, NEK4, NEK9, NELFA, NELFE, NEMF, NES, NET1, NEUROD1, NF1, NFAT5, NFATC1, NFATC4, NHERF1, NHSL1, NHSL3, NIBAN1, NIBAN2, NID1, NIFK, NIPBL, NKAP, NMD3, NONO, NOP16, NOP56, NOS1AP, NOS2, NOS3, NOX5, NOXA1, NPAT, NPM1, NR0B2, NR2C1, NR3C1, NR4A1, NR4A2, NR5A1, NRIP1, NSD3, NSFL1C, NSMF, NSUN2, NT5C, NUCB1, NUCKS1, NUDC, NUFIP2, NUMA1, NUP107, NUP133, NUP153, NUP188, NUP210, NUP214, NUP35, NUP42, NUP50, NUP98, OGA, OGFR, OPTN, OSBP, OSBPL10, OSBPL11, OSBPL8, OSTF1, OSTM1, OTUD4, OTUD5, OXR1, PABIR1, PABIR2, PABPN1, PAICS, PAK1, PAK2, PAK4, PALLD, PALM2AKAP2, PAN2, PANK2, PAPOLA, PARD3, PARD3B, PARG, PARP1, PARVA, PBX2, PCBP1, PCBP2, PCF11, PCIF1, PCNP, PCNT, PCNX3, PCYT1A, PDAP1, PDCD4, PDE3B, PDE4B, PDE4C, PDE4D, PDE6G, PDIA6, PDLIM1, PDLIM4, PDLIM5, PDLIM7, PDS5B, PDX1, PDXDC1, PEA15, PELP1, PFKFB2, PFKP, PGR, PGRMC2, PHACTR2, PHAX, PHC1, PHC3, PHF14, PHF2, PHF20L1, PHF3, PHF6, PHIP, PHLDB1, PHLDB2, PHOX2A, PHRF1, PI4K2A, PIAS1, PIK3C2A, PIK3R2, PIK3R4, PIP4P1, PIP4P2, PIP5K1C, PITPNM1, PKM, PKN2, PKP2, PKP3, PLCB1, PLEC, PLEKHA3, PLEKHA7, PLEKHG3, PLEKHM1, PML, PNISR, PNN, POF1B, POGZ, POLR1F, POLR1G, POLR2A, POLR2M, POM121, POM121C, POU5F1, PPARG, PPFIA3, PPFIBP1, PPIG, PPIP5K2, PPP1R10, PPP1R12A, PPP1R12C, PPP1R13L, PPP1R14B, PPP1R18, PPP1R1A, PPP1R2, PPP1R9B, PPP2R3A, PPP2R5D, PPP6R1, PPP6R2, PPP6R3, PPRC1, PRCC, PRDM2, PRDX6, PRKACA, PRKAR2A, PRKCA, PRKD1, PRKD2, PRP4K, PRPF38A, PRPF38B, PRRC2A, PRRC2B, PRRC2C, PSIP1, PSMA5, PSMC3, PSMD1, PSME3, PTDSS1, PTGFRN, PTK2, PTPDC1, PTPN11, PTPN12, PTPN13, PTPN7, PTPRR, PTTG1, PUM1, PUM2, PURB, PXN, PYGL, RAB11A, RAB3GAP1, RAB5A, RABEP1, RABGAP1L, RAC1, RACGAP1, RAD18, RAD23A, RAD23B, RAF1, RAI1, RAI14, RALBP1, RALGAPA1, RAMAC, RANBP1, RANBP2, RANBP3, RANGAP1, RAP1GAP, RAPGEF2, RAPGEF5, RAPH1, RARG, RAVER1, RB1, RB1CC1, RBBP6, RBFOX2, RBM14, RBM15, RBM15B, RBM17, RBPMS, RC3H2, RCAN1, RCOR1, RELL1, REPS1, RERE, REXO1, RFC1, RFX1, RFX7, RGPD3, RGS19, RHOA, RICTOR, RIF1, RIMS1, RIPOR1, RNF113A, RNF126, RNF214, RNF216, RNPS1, ROCK2, RORA, RPA2, RPAP1, RPLP1, RPLP2, RPP30, RPRD2, RPS10, RPS20, RPS27, RPS3, RPS6, RPS6KA1, RPS6KA3, RPS6KA5, RPS6KB1, RPS6KB2, RPS7, RPTOR, RPUSD2, RRAGC, RRAS, RRAS2, RRN3, RRP1B, RSF1, RSPH3, RSRC2, RTKN, RTN4, RUNX1, RUNX2, RXRA, SACK1B, SAE1, SAFB, SAFB2, SAMD1, SAMD4B, SAP130, SART1, SASH1, SATB2, SCAF11, SCAF4, SCAMP3, SCML2, SCNN1B, SCNN1G, SCRIB, SCYL1, SCYL2, SEC16A, SEC22B, SELENON, SEMA4B, SEMA4C, SENP7, SEPTIN7, SERBP1, SETD2, SF3A1, SF3B1, SF3B2, SFSWAP, SGTA, SGTB, SH2B1, SH2B3, SH2D4A, SH3BP1, SH3PXD2A, SHARPIN, SHC1, SHROOM1, SHROOM3, SHTN1, SIPA1, SIPA1L1, SIPA1L2, SKA3, SKIC2, SLC20A1, SLC4A1AP, SLC4A2, SLC4A7, SLC6A3, SLC6A4, SLC7A11, SLC9A1, SLK, SLTM, SLX9, SMAD1, SMAD2, SMAD3, SMAD4, SMAP2, SMARCA4, SMARCA5, SMARCC2, SMC4, SMG8, SNAI1, SNAI2, SNED1, SNTB1, SNX17, SNX2, SNX4, SON, SORBS3, SOWAHC, SOX5, SP1, SP3, SPAG9, SPART, SPATS2, SPECC1, SPECC1L, SPEN, SPG11, SPHK1, SPHK2, SPTBN1, SPTY2D1, SQSTM1, SRCAP, SREBF1, SREBF2, SREK1, SRPK2, SRRM1, SRRM2, SRSF1, SRSF11, SRSF2, SRSF6, SSB, SSBP3, SSBP4, STAR, STARD13, STAT1, STAT3, STAT5A, STAU2, STIM1, STIM2, STK10, STK11IP, STK24, STK26, STMN1, STMN2, STMN3, STRIP1, STRN3, STRN4, STX12, STXBP1, STXBP4, SUB1, SUGP1, SULT4A1, SUN2, SUPT16H, SUPT5H, SUPV3L1, SVIL, SYAP1, SYMPK, SYN1, SYN3, SYNRG, TAB1, TACC1, TACC3, TAF15, TAL1, TAL2, TANC1, TAOK1, TBC1D1, TBC1D10B, TBC1D16, TBC1D22B, TBC1D23, TBC1D4, TBC1D5, TBC1D9B, TCEA1, TCF12, TCF20, TCF3, TCOF1, TEAD3, TERF2, TERF2IP, TEX10, TEX2, TFAP4, TFG, TFPI, TGFB1I1, TGIF1, TGS1, TH, THOC5, THRAP3, THRB, TINF2, TJAP1, TJP1, TJP2, TMEM115, TMEM131, TMEM230, TMF1, TNFRSF1A, TNIK, TNRC6A, TNRC6B, TNS3, TOB1, TOM1, TOM1L1, TOMM22, TOMM34, TOP2A, TOP2B, TOR1AIP1, TOR4A, TP53, TP53BP1, TP53BP2, TPD52L2, TPPP, TPR, TPX2, TRA2A, TRAF2, TRIM2, TRIM28, TRIM33, TRIM56, TRIOBP, TRIP12, TRPV2, TRRAP, TSC2, TSC22D4, TTC28, TTC39B, TTK, TTYH3, TVP23B, TWIST1, TXLNA, TXLNG, U2SURP, UBAP2L, UBE2J1, UBE4B, UBN1, UBR4, UBR5, UBTF, UBXN4, UFD1, UNC93B1, UNG, URI1, USP15, USP32, USP36, USP37, USP47, VANGL1, VCPIP1, VIM, VIPAS39, VPS13D, VPS51, VRK3, WASF1, WASF2, WASL, WDR20, WDR44, WDR62, WFS1, WIZ, WNK1, WRAP53, WRNIP1, WWC1, WWC3, XBP1, XPO4, XRN2, YAP1, YBX3, YTHDC1, YTHDC2, YTHDF2, YWHAZ, YY1, ZBTB1, ZBTB21, ZC3H11A, ZC3H13, ZC3H14, ZC3H4, ZC3HAV1, ZC3HC1, ZCCHC8, ZEB1, ZFC3H1, ZFP36, ZFP36L1, ZFP36L2, ZFR, ZFYVE16, ZKSCAN1, ZMYM2, ZNF106, ZNF148, ZNF2, ZNF24, ZNF280C, ZNF281, ZNF462, ZNF503, ZNF513, ZNF579, ZNF609, ZNF638, ZSWIM8, ZYX, ZZEF1
